Paper: PMC9575990
Gene lists read by software from the paper's tables and supplementary files (Rummagene). Names were converted to human gene symbols, whatever the organism studied; row order is not kept.

Column: fpsyt-13-956068.nxml--Unnamed_0
Caption: The linear mixed models (**Table 4**)  Influencing factors in SAS scores, SDS scores, and dimension scores in the linear mixed modelSASF1F2F3F4SDSD1D2D3D4D5
Genes (6): DIO2, DIO3, F2, F3, MAB21L3, SDS
